Paper: PMC3136482
Gene lists read by software from the paper's tables and supplementary files (Rummagene). Names were converted to human gene symbols, whatever the organism studied; row order is not kept.

Column: pone.0021858.s004.xls-Network1-Microarray_Data_for_Probes_Correlating_to_3098_Gene_Set_Derived_Network_1
Caption: available for all strains and time points for both the 3098 gene derived networks (**Table S3**)  Microarray Data for Probes Correlating to Top Scoring Gene Networks. Microarray data is shown in fold change (relative to C57BL6/J) for each strain at both E18.5 and P30.5 time points for each of the three top scoring 3098 gene derived networks.(XLS)  Click here for additional data file
Genes (30): ABCC8, ASH2L, ATF7IP2, CDC42BPG, CPLX1, CXXC1, GABPA, GABPB2, GJD2, HCFC1, HCFC1R1, HCFC2, KAT8, KDM6A, KDM6B, KLF16, KMT2C, MAT2B, MEN1, MIER1, OXTR, PAXIP1, POGZ, PSIP1, RBBP5, ROBO4, SETD1A, SP1, WDR5, WDR5B

Column: pone.0021858.s004.xls-Network2-Microarray_Data_for_Probes_Correlating_to_3098_Gene_Set_Derived_Network_2
Genes (31): AJAP1, BORCS5, CELSR3, COL14A1, COL17A1, DDX27, DNTTIP1, DST, ELAVL3, ENOPH1, FSD1, GTF3A, HAPLN1, IGF2BP3, LGALS4, MBD5, MMP9, NEFH, NEFM, PHPT1, PPP1R16A, PUF60, RFLNB, RGMA, RO60, RPS25, SAP30BP, SARS2, SF3A3, SGSM2, UGP2

Column: pone.0021858.s004.xls-Network3-Microarray_Data_for_Probes_Correlating_to_3098_Gene_Set_Derived_Network_3
Genes (32): CAND1, CDKN1B, CDT1, COPS2, COPS3, COPS4, COPS5, COPS6, COPS7A, COPS7B, COPS8, CUL4A, CUL4B, DACH2, DCAF12, DIS3L2, DTL, ESRRG, FBXO7, GFER, GRWD1, MLF1, RCBTB2, RCHY1, RNF123, SCYL1, SPDYA, STK40, UBAC1, WDR26, WIPI2, WRAP73
